Paper: PMC11298941
Source: Rummagene, which extracts columns of genes from supplementary tables. Genes are given as human symbols even where the study used another organism, and not in the table's order.

Column: main.nxml-Table_2-Gene
Genes (17): ADAMTS2, ANO4, CCDC148, GLRA1, INPP5A, LRFN5, NDST4, NMUR2, NRK, PKP4, PRKG1, PRL, SUPT3H, SYT16, TGFBR2, TMEM272, VEGFA

Column: mmc1.docx-6-Gene
Genes (259): ABCC9, ABI3, ACER3, ACOT9, ACVR1, ACVR1C, ADA2, ADGRL3, ADORA2B, AEBP2, AGO1, ANKH, APOO, AR, ATG5, AZIN1, BAZ2B, BEGAIN, BEST3, BMAL2, C3AR1, CAB39L, CALM1, CAMK4, CAPZA3, CCDC148, CCDC88C, CDADC1, CDC42BPA, CDK14, CDKAL1, CECR2, CELF6, CEP350, CFAP107, CFAP69, CGNL1, CHIA, CIP2A, CLDN12, CLSPN, CNTFR, COL8A1, CPQ, CSNK2A2, DAPK1, DAZAP1, DCDC2, DENND2A, DERA, DGKQ, DIO2, DLEU7, DMC1, DNAJB5, DUSP26, DYNC2H1, EDA2R, EFNB1, EHBP1, ENAH, ERC1, ERC2, ETAA1, FAF1, FAM171A1, FAM184B, FAM204A, FARSB, FBLN5, FBRSL1, FBXL4, FGF9, FHOD3, FILIP1, FNDC3B, FOXO1, FRS2, FZD1, GABRA2, GABRA4, GALC, GAMT, GATA3, GHRHR, GIP, GJA5, GPD2, GRB14, GRIK3, GRIP1, GRM8, GRXCR1, GTF2A1, GTPBP10, HCN4, HDHD5, HEPH, HEXA, HIPK2, HIPK3, HTR2C, HYDIN, IGF2BP1, IQCB1, IQSEC1, ITPR1, KAZN, KCNG3, KCNIP4, KCNK10, KCNMA1, KIAA1549, KIT, KITLG, KPNA6, KSR1, LCORL, LDB2, LHX8, LRIG3, LUZP2, LYRM9, MAP3K20, MAP3K7, MED30, MEIS1, METAP1D, MINDY4, MOGAT1, MSI2, MSN, MSRB3, MTMR9, MUSK, MUTYH, NCAPG, NCOA1, NELL2, NEO1, NEURL1B, NF1, NKD1, NLK, NOS2, NPTN, NR4A2, NRSN1, NRXN3, NTM, NUP107, OPHN1, OSBPL5, OTOA, PCDH17, PDE3A, PDK3, PFKP, PHLPP1, PHOSPHO1, PIAS1, PLCZ1, PLEKHA5, PLXNB2, PNISR, POLA1, POLR2C, POU3F2, PPARGC1A, PPFIBP1, PPP1R9B, PPP4R3A, PRDX4, PRLHR, RAB11FIP2, RAB3IP, RACK1, RAD51B, RDM1, REC114, RELCH, RERGL, RGS1, RGS13, RGS2, RNF122, RNF2, RPS29, RRAGC, RTN4IP1, RXFP2, RYR3, SBNO2, SEL1L, SH2D1B, SHROOM3, SLC15A2, SLC16A6, SLC25A29, SLC39A3, SLC47A1, SLC5A7, SLC6A4, SLCO1C1, SLIT2, SMG6, SMURF2, SOX4, SOX5, SPRED2, ST8SIA1, STARD8, STEAP2, STK31, STMN1, STON2, SVOPL, TAB1, TAF8, TANC1, TCF12, TENM2, TFAP2D, TLK1, TLL1, TMEFF2, TMEM163, TMEM255B, TMEM72, TMOD1, TMTC1, TRA2B, TRANK1, TSPAN19, TTC7B, TTC8, TTI2, TXLNA, TYW3, UBASH3B, UFL1, UPP1, VAC14, VDAC1, VKORC1L1, VSIG4, WDR25, WDSUB1, WNT3, WSB1, XPR1, YIPF6, YY1, ZC3H12A, ZC3H14, ZFYVE26, ZFYVE28, ZNF804B, ZPLD1
